Paper: PMC8810637
Gene lists read by software from the paper's tables and supplementary files (Rummagene). Names were converted to human gene symbols, whatever the organism studied; row order is not kept.

Column: Table_4.docx-0-Genes_names
Caption: detailed information of the significantly changed metabolic enzymes was summarized in Tables S3 and **S4**  Click here for additional data file
Genes (457): AADAC, AADAT, ABAT, ABHD10, ABHD14A, ABHD2, ABHD3, ABHD4, ABHD5, ABHD6, ACAD11, ACAD9, ACADL, ACADSB, ACADVL, ACAT1, ACLY, ACO2, ACOT11, ACOT12, ACOT2, ACOT8, ACOX2, ACP1, ACP3, ACSBG2, ACSL4, ADA, ADCY3, ADCY4, ADHFE1, ADSS2, AHCY, AHCYL1, AK2, AK3, AKR1C2, ALDH18A1, ALDH1A3, ALDH2, ALDH3A1, ALDH3A2, ALDH3B2, ALDH4A1, ALDH7A1, ALDH9A1, ALDOC, ALPL, AMDHD1, AMPD1, AMT, AMY2A, AMY2B, ARSD, ARSH, ARSK, ARSL, ASAH2, ASNS, ASS1, ATP1B3, ATP2B3, ATP2B4, ATP5F1A, ATP5F1C, ATP5MC1, ATP5MC2, ATP5MC3, ATP5ME, ATP5PF, ATP5PO, ATP6V0A2, ATP6V0B, ATP6V0C, ATP6V0D2, ATP6V0E1, ATP6V1A, ATP6V1B2, ATP6V1C1, ATP6V1C2, ATP6V1D, ATP6V1E1, ATP6V1F, ATP6V1G1, ATP6V1H, ATP8A1, AUH, B3GALT5, B3GALT6, B4GALT1, B4GALT3, B4GALT5, B4GALT6, B4GALT7, BCAT1, BCAT2, BCKDHA, BLVRB, BPGM, BPNT1, CASP1, CASP2, CASP3, CASP4, CASP7, CBR1, CBR3, CBS, CDIPT, CDS2, CES2, CHKB, CHST1, CHST10, CHST11, CHST13, CHST3, CHST4, CHST6, CHST7, CKB, CMAS, COASY, COQ5, COQ6, COQ7, COX17, COX4I1, COX6B1, COX6B2, COX6C, COX7A1, COX7B, COX7C, COX8A, CPS1, CRAT, CROT, CRYL1, CS, CTH, CTPS2, CYB5R1, CYB5R3, CYB5R4, CYP27B1, D2HGDH, DBT, DCK, DCTD, DDAH1, DDC, DECR1, DGKE, DGKQ, DGUOK, DHRS1, DLAT, DNASE2, DPYD, ECH1, ECHDC2, ELAC2, ENDOG, ENO3, ENPP3, ENPP4, ENPP5, ENTPD2, ENTPD4, ENTPD7, EPHX2, EPRS1, ETFA, ETFDH, FH, FKBP2, FKBP3, FKBP4, FKBP6, FOXRED1, FUT3, FUT6, FXN, G6PC3, G6PD, GAA, GAL3ST2, GALC, GALK1, GAPDH, GART, GATM, GBA1, GBA2, GBA3, GBE1, GCSH, GDA, GLB1, GLO1, GLS2, GLUD1, GLUL, GLYAT, GMDS, GMPR2, GNMT, GNPDA1, GNPDA2, GNPNAT1, GPD1, GPD2, GPI, GPT2, GRHPR, GSS, GSTA4, GSTA5, GSTK1, GSTM1, GSTM2, GSTM3, GSTM5, GSTO1, GSTO2, GUK1, GUSB, HADHA, HARS2, HCCS, HDC, HDHD2, HEMK1, HIBADH, HK1, HK2, HK3, HMGCLL1, HMGCR, HMGCS1, HPRT1, HSD17B1, HSD17B4, HSD17B8, IDE, IDH2, IDH3A, IDH3B, IDI2, IMPA2, IMPDH2, JMJD4, KARS1, KYAT1, KYAT3, LARS1, LDHB, LHPP, LIAS, LIPG, LPIN1, LSS, LYPLA2, MBOAT2, MCCC1, MCCC2, MCEE, MDH2, ME1, ME2, MECR, METTL1, METTL16, METTL4, METTL5, METTL6, MGLL, MGMT, MGST1, MGST2, MGST3, MIOX, MMAB, MMACHC, MMUT, MOCS1, MOCS3, MPST, MTHFD2, MTHFS, MTO1, MTR, MVD, MVK, NADSYN1, NANS, NAPRT, NAT2, NAXE, NDUFA1, NDUFA12, NDUFA3, NDUFA7, NDUFA8, NDUFB11, NDUFB2, NDUFB5, NDUFB6, NDUFB7, NDUFC2, NDUFS5, NDUFS6, NDUFS8, NDUFV2, NEU1, NFS1, NME1, NME4, NME5, NME7, NMNAT2, NMNAT3, NT5DC1, NUDT15, NUDT3, NUDT4, ODC1, OXCT1, OXCT2, PAH, PAICS, PANK2, PCBD2, PCCB, PDE3B, PDE4B, PDE4D, PDE6D, PDE7A, PDE8A, PDE9A, PDHA1, PDHB, PDK1, PDK2, PDK3, PDK4, PDP2, PDSS2, PDXP, PEMT, PFAS, PFKFB3, PGAM1, PGAM2, PGK1, PGLS, PGM2, PHGDH, PLA2G12A, PLA2G2A, PLA2G3, PLA2G4A, PLA2G4B, PLA2G4D, PLA2G5, PLA2G7, PLOD2, PLOD3, PLPP2, PLPP5, PMM1, PMM2, PNPLA1, PNPLA2, PNPLA8, POLD4, POLE3, POLM, POLR1C, POLR2A, POLR2B, POLR2G, POLR2I, POLR3B, POLR3D, POLR3G, POLR3H, POLRMT, PPA2, PPCDC, PPCS, PRDX1, PRDX2, PRPS1L1, PTGS1, PYCR1, RARS1, RBKS, RDH12, REXO2, RNASEH1, RPA1, RRM2, RRM2B, RSAD1, RSAD2, SCCPDH, SCD, SDHA, SDHB, SDSL, SEPHS1, SOD1, SOD2, SPR, SQLE, SQOR, SRM, ST6GALNAC3, ST6GALNAC5, ST6GALNAC6, STEAP1, STEAP2, STEAP4, TARS1, TBXAS1, TDO2, TENT2, TFB1M, TFB2M, TGDS, TH, TK1, TMLHE, TRIT1, TRMT1, TST, TWNK, TXNDC12, TXNDC5, TXNRD1, TXNRD2, TYW2, UGP2, UGT1A6, UGT1A8, UGT2B11, UMPS, UQCRFS1, UROD, UROS, VPS29, VPS4B, WRNIP1, XDH

Column: Table_3.docx-0-Genes_names
Caption: cohort, respectively. The detailed information of the significantly changed metabolic enzymes was summarized in **Tables S3**  Click here for additional data file
Genes (222): AADAC, ACAA2, ACACB, ACADM, ACADSB, ACAT1, ACER1, ACHE, ACOT7, ACOX2, ACP3, ACP5, ACP7, ACSL1, ACYP2, ADA, ADH1B, ADH7, ADHFE1, ADSS1, AK1, AK7, AKR1C1, AKR1C2, AKR1C3, AKR1E2, ALDH1A1, ALDH1A3, ALDH1L1, ALDH3A1, ALDH3B1, ALDH6A1, ALDH9A1, ALOX15, AMDHD1, AMPD1, AOC3, AOX1, APOBEC2, ARG1, ARSI, ARSJ, ARSL, ASNS, ASPG, ATAD2, ATP1A2, ATP1B3, ATP1B4, ATP6V0A4, ATP6V0D2, ATP6V1B1, ATP6V1C2, ATP8A1, AWAT2, B3GALT5, BCAT1, CARNS1, CD38, CDO1, CEL, CES2, CHDH, CHPT1, CHST1, CHST11, CHST15, CHST2, CHST6, CHST7, CHST9, CKM, CKMT2, CLYBL, CMPK2, COLGALT1, COQ8A, COX6A2, COX6B2, COX7A1, COX7B2, CRAT, CYP11A1, CYP27B1, DDAH1, DGAT2, DGKG, DHCR7, DHRS2, DNMT1, DNMT3B, DTYMK, ECHDC3, ENO2, ENO3, ENPP4, ENPP5, ENTPD7, EPHX2, EPHX3, ETFDH, FBP2, FKBP10, FKBP14, FKBP9, FOXRED2, FUT2, FUT3, FUT6, GAMT, GATM, GLS, GMDS, GMPR, GNE, GNMT, GOT1, GPD1, GPD1L, GPT, GPT2, GPX3, GPX7, GPX8, GSTA1, GSTA2, HK3, HKDC1, HMGCS2, HNMT, HPRT1, HSD11B1, HSD11B2, HSD17B3, HSD17B6, IL4I1, IMPDH1, KYNU, LDHD, LIPG, LPCAT1, LPIN1, LPL, LRAT, MACROD1, MAOB, ME3, MGLL, MGME1, MIOX, MT-CO1, MT-ND1, MT-ND3, MT-ND5, MT-ND6, MTHFD1L, NAGS, NNT, NOS1, NSUN7, NT5E, NUDT1, NUDT10, NUDT11, OBSCN, ODC1, P4HA1, P4HA2, P4HA3, PCYT1B, PDE4B, PDE7A, PDK4, PFKM, PGM1, PHKG1, PHYH, PLA2G2A, PLA2G2D, PLA2G2F, PLA2G7, PLAAT3, PLD6, PLOD1, PLOD2, PLOD3, PNPLA7, POLA2, POLD1, POLE2, POLQ, POLR2H, PRG4, PRIM1, PRIM2, PRKAA2, PRTFDC1, PTGDS, PTGIS, PTGS2, PYGL, PYGM, RDH16, RPE65, RRM2, RSAD2, SCD5, SMPD3, SMS, SOD3, ST6GALNAC1, SUGCT, SULT1E1, SULT2B1, TDO2, TH, TK1, TKTL1, TXNRD1, TYMP, TYMS, UGT1A8
